Paper: PMC9237423
Source: Rummagene, which extracts columns of genes from supplementary tables. Genes are given as human symbols even where the study used another organism, and not in the table's order.

Column: Table1.XLSX-Sheet1-Unnamed_0
Caption: Click here for additional data file
Genes (60): ACTG1, AHSP, APLN, ARHGAP45, CA1, CEBPA, CEBPZ, CEBPZOS, CGB5, CGB8, CLDN1, COL7A1, CPXM2, CTSV, DEFA1, DNAJC3, EGFL7, ENG, F13A1, FAM184A, FSTL3, H2BC12, HBD, HK2, HLA-DPA1, HLA-DRA, HSP90B1, HTRA4, IFIT1B, INHA, INSL4, KRT80, L1TD1, LCP1, LEP, LHB, MXRA5, ODAPH, PAPPA2, PFDN6, PNCK, PNN, PPIG, RAC2, RDH13, SCCPDH, SEMA3B, SERPINB10, SERPINB2, SLC5A8, SLC6A8, SNCA, SPAG4, SPP1, SPRR3, SRSF5, TNFRSF25, TYROBP, VSIG4, VWCE
